Paper: PMC4977013
Gene lists read by software from the paper's tables and supplementary files (Rummagene). Names were converted to human gene symbols, whatever the organism studied; row order is not kept.

Column: main.nxml--Gene_locus
Caption: **Table 3**  Risk allele frequencies of the 19 SNPs and GRSs in Afro-Caribbean controls compared with white controlsRAFACEAPOA5APOBAPOECDKN2A/CDKN2BCELSR2/PSRC1/SORT1CETPC × CL12DAB2IPLPALPLMIA3MRASNOS3PSCK9SMAD313.17 (± 2.10)9.69 (± 1.70)
Genes (13): APOE MIA3 CXCL12 APOB CETP LPL APOA5 ACE DAB2IP MRAS SMAD3 LPA NOS3

Column: main.nxml--Gene
Genes (13): APOB MIA3 CETP SMAD3 DAB2IP APOA5 LPA APOE MRAS ACE LPL NOS3 ZHX2
